Paper: PMC6128923
Gene lists read by software from the paper's tables and supplementary files (Rummagene). Names were converted to human gene symbols, whatever the organism studied; row order is not kept.

Column: 41598_2018_31695_MOESM1_ESM.docx-3-Upstream_Regulator
Caption: GF male and female mice in regulation of the interferon pathway (see Supplementary Tables **S3**)  Supplementary information
Genes (8): DNASE2, IFNA2, IFNAR1, IFNL1, IRF3, IRF7, PRL, TRIM24
